Paper: PMC11669322
Source: Rummagene, which extracts columns of genes from supplementary tables. Genes are given as human symbols even where the study used another organism, and not in the table's order.

Column: Table3.xlsx-Sheet1-Supplementary_Table_3_Efferocytosis-related_genes
Genes (65): ABCA1 ADAM10 ADAM17 ADAM9 ADGRB1 ARG1 ARNT AXL CCL21 CD47 CPT1A CX3CL1 CX3CR1 CXCR4 DNM1L DOCK1 DOCK2 DOCK3 DOCK4 DOCK5 ELMO1 ELMO2 ELMO3 EPO HIF1A IL10 LRP1 MBTPS1 MERTK NR1H4 ODC1 OSR1 P2RX7 P2RY12 P2RY2 P2RY6 PANX1 PDK1 PDK4 PPARA PPARG RAC1 SGK1 SIRPA SLC12A4 SLC14A1 SLC16A1 SLC16A2 SLC20A1 SLC25A1 SLC25A10 SLC26A6 SLC2A1 SLC35A4 SLC46A1 SLC4A7 SLC66A1 SLC6A6 SLC7A7 STAB2 STK39 TIMD4 TNF UCP2 WNK1
